Paper: PMC5807226
Source: Rummagene, which extracts columns of genes from supplementary tables. Genes are given as human symbols even where the study used another organism, and not in the table's order.

Column: nihms887055.nxml--Antigens
Caption: performed as described elsewhere.6 The primary Abs used in this study are summarized in **Table 1**  Primary Abs used in this studyCCL3CCL20CXCL3CXCL8IL-1βIL-6G-CSFCOX-2GRNF-kBp50NF-kBp65COMMD1IRF1ATF3CREM
Genes (10): ATF3, CCL20, CCL3, COMMD1, CREM, CXCL3, CXCL8, IL6, IRF1, PTGS2
